Paper: PMC10130469
Source: Rummagene, which extracts columns of genes from supplementary tables. Genes are given as human symbols even where the study used another organism, and not in the table's order.

Column: mmc1.docx-0-Antibody
Caption: Supplementary Figs. S1 and S2 and Table S1
Genes (9): HLA-A, HLA-C, CD274, EGFR, AR, HLA-B, MT-CO2, ERBB2, KRT14
